Paper: PMC11135670
Gene lists read by software from the paper's tables and supplementary files (Rummagene). Names were converted to human gene symbols, whatever the organism studied; row order is not kept.

Column: pone.0304410.s001.xlsx-DEG_of_GSE5281-Gene_Symbol
Genes (1456): AAGAB, AAK1, AASDH, ABCA1, ABCC12, ABLIM1, ABT1, ACACB, ACBD5, ACKR3, ACLY, ACOT7, ACP1, ACSS3, ACTB, ACTL6B, ACTN2, ACTR1A, ACTRT3, ADAM23, ADAM33, ADAT2, ADCYAP1, ADD1, ADD3, ADGRB3, ADGRL4, ADK, AEBP1, AFF1, AFG3L2, AGAP2, AGAP4, AGAP9, AHCYL1, AHNAK, AHNAK2, AIF1L, AJAP1, AK9, AKAP10, AKAP8L, AKIRIN2, ALAS1, ALDH6A1, ALDOA, ALMS1, AMER2, AMER3, AMPH, ANAPC16, ANAPC5, ANGPT1, ANGPT2, ANK3, ANKDD1A, ANKRD12, ANKRD13A, ANKRD13D, ANKRD28, ANKRD34C, ANKRD36, ANKRD36B, ANKRD39, ANKRD9, ANKS1B, ANLN, ANO4, ANP32B, ANP32E, ANXA6, AP2M1, AP3M2, API5, APOO, AQP11, AQP4, ARHGAP21, ARHGAP26, ARHGDIA, ARHGEF10, ARHGEF10L, ARHGEF26, ARHGEF40, ARHGEF9, ARL6, ARPC1A, ARPP19, ARRB1, ARSG, ASAH1, ASAH2B, ASCC3, ASCL1, ASMTL, ASPH, ATF7IP, ATF7IP2, ATG2B, ATG7, ATOH7, ATOX1, ATP1A1, ATP1A2, ATP2A2, ATP2B3, ATP5F1B, ATP5F1C, ATP5MC3, ATP6AP1, ATP6V0A1, ATP6V0C, ATP6V0E1, ATP6V1A, ATP6V1B2, ATP6V1E1, ATP6V1G2, ATP6V1H, ATP8A2, ATP8B1, ATR, ATRNL1, ATRX, AZI2, B2M, B9D1, BABAM2, BACE2, BAG3, BAZ1A, BBX, BCAS1, BCCIP, BCL2, BCL6, BDP1, BEND5, BEX4, BEX5, BFSP1, BGN, BHLHE41, BLTP2, BLVRB, BMP2K, BMP7, BMPR1A, BMPR1B, BNIP1, BOD1L1, BORCS5, BPNT2, BRD8, BRWD1, BTN2A1, BTN3A3, C11orf24, C11orf96, C11orf97, C14orf119, C19orf18, C1QTNF4, C21orf91, C2orf80, C3orf38, C6orf163, C8orf88, C9orf72, CA10, CACFD1, CACNB2, CACNG3, CADM1, CADPS, CALB1, CALD1, CALM1, CALY, CAMK1G, CAMTA1, CAPNS1, CAPRIN2, CARD6, CARTPT, CASD1, CASP6, CBFA2T2, CBR4, CCDC152, CCDC171, CCDC85C, CCDC88A, CCDC9B, CCK, CCKBR, CCNA1, CCNC, CCT4, CCT5, CCT7, CD200, CD2BP2, CD44, CD47, CDC37, CDC40, CDC42, CDC42BPA, CDC42BPB, CDC42EP4, CDK13, CDK2AP1, CDK5, CDK6, CDK7, CDKL1, CDS2, CEBPB, CEBPD, CECR2, CELF1, CELF2, CEP104, CEP295, CEP68, CEP78, CEP89, CEP97, CFAP46, CFAP68, CFAP69, CFI, CHAF1B, CHCHD6, CHD4, CHD9, CHDH, CHGB, CHRM1, CHRM3, CHRNB2, CHST11, CHST6, CIRBP, CITED1, CKAP5, CLBA1, CLDN11, CLDN15, CLEC2L, CLIP1, CLPP, CLPTM1L, CLU, CMAS, CMBL, CMTM1, CMTM7, CNKSR2, CNOT10, CNTNAP5, CNTRL, COA1, COG1, COG7, COL1A2, COL26A1, COL27A1, COL5A3, COMMD4, COMMD9, COPS3, COPS5, COPS8, CPEB3, CPEB4, CPM, CPNE6, CRB2, CREBBP, CRH, CRMP1, CRYM, CSE1L, CSNK1A1, CSPG4, CSPP1, CSRNP1, CTDSP2, CTTN, CUL1, CUL3, CUX1, CWF19L2, CXCL1, CXCR4, CYC1, CYFIP2, CYYR1, CZIB, DAAM1, DAZAP1, DBT, DCHS1, DCLK1, DCTN4, DDIT4, DDIT4L, DDX17, DDX50, DDX59, DDX6, DGKG, DGUOK, DHCR24, DHPS, DHRS7B, DHX30, DHX36, DIP2A, DLG3, DLGAP1, DLGAP4, DMAP1, DNAH6, DNAH9, DNAJA4, DNAJC1, DNAJC12, DNAJC5, DNASE1, DNM3, DNTTIP1, DOCK3, DOCK5, DOCK6, DPCD, DPP6, DRC11, DTNA, DTNB, DTX3L, DUS4L, DUSP4, DYM, DYNC1I1, DYNC2LI1, DYRK4, DZIP3, EBF1, EBP, ECHDC1, EEF1A2, EEF1D, EEF1E1, EFHD1, EGFR, EGR1, EHD2, EHMT1, EIF2B3, EIF3B, EIF3C, EIF3D, EIF3G, EIF3K, EIF5, EIF5B, ELAPOR1, ELAVL1, ELAVL3, ELF1, ELMO1, EMC1, EMC3, EMC4, EMC9, EMP1, EMX2, ENC1, ENO2, ENOSF1, ENTR1, EP400, EPAS1, EPB41L3, EPB41L4B, EPC1, EPDR1, EPS15L1, EPS8, ERBB4, ERBIN, ERCC1, ERICH3, ESAM, ESF1, EXOG, EXOSC1, EXOSC4, EXOSC5, EZR, F3, FABP3, FADS3, FAHD2A, FAM107A, FAM107B, FAM120A, FAM149A, FAM149B1, FAM161B, FAM162A, FAM181B, FAM43A, FAR2, FARSA, FAT1, FBXL17, FBXO32, FBXW12, FDFT1, FGD4, FGF12, FGF13, FGF14, FGFR1, FGFR2, FGFR3, FGR, FH, FHL2, FHOD3, FIBP, FIG4, FLCN, FLT1, FMNL2, FNBP1, FNIP1, FOXC1, FOXD1, FOXO1, FRMD4A, FRYL, FUCA1, FXR1, FXYD7, FYCO1, GABARAPL1, GABBR2, GABRA1, GABRA4, GABRA5, GABRD, GABRG1, GABRG2, GADD45GIP1, GALNT15, GALNT2, GAPDH, GAREM2, GARIN5A, GAS2L1, GASK1B, GATB, GATM, GBP1, GBP2, GCNT7, GDAP1, GDE1, GFAP, GHITM, GIT2, GJA1, GKAP1, GLIS3, GLRB, GLRX, GLS, GLS2, GLUL, GMDS, GNA12, GNAS, GNB5, GNG3, GOLIM4, GOSR2, GOT1, GOT2, GPAM, GPATCH2, GPATCH2L, GPER1, GPHN, GPI, GPR158, GPR22, GPR4, GPRASP1, GPRC5B, GPS1, GRAMD1C, GRAMD2B, GRIA1, GRIN1, GRPEL1, GTF3C1, GUCY1B1, GYG1, HACL1, HAUS2, HBP1, HBS1L, HDAC7, HEPH, HES1, HEY2, HIF3A, HIKESHI, HINT3, HIP1R, HIPK2, HIVEP2, HMGCLL1, HMGCR, HMOX2, HPRT1, HS6ST3, HSD17B7, HSDL2, HSP90AB1, HSP90B1, HSPA2, HSPB3, HSPB8, HUNK, HVCN1, IAH1, ICA1, ID2, ID3, ID4, IDH3B, IDH3G, IDNK, IFI16, IFNAR2, IFRD1, IFT43, IGF1, IGF1R, IGFBP7, IGFBPL1, IGSF22, IL13RA1, IL17RB, IL6R, IL6ST, IMMT, IMPDH2, INA, INO80D, INPP4A, INPP4B, IQGAP1, IRAG1, IRAG2, IRF2BP2, ITFG1, ITGA6, ITGB1BP1, ITGB5, ITGB8, ITIH5, ITPKB, ITPR2, ITPRIPL2, JAZF1, JPT1, JUND, KANK1, KANK2, KAT2B, KCNAB2, KCNE4, KCNJ10, KCNJ16, KCNN3, KCNS2, KCNV1, KCTD4, KDM1A, KDM4B, KDM5A, KIF13A, KIF1B, KIF1C, KIF3A, KIF5B, KIF9, KIFAP3, KIZ, KLC1, KLF15, KLF2, KLF4, KLF9, KLHL24, KMT2E, KMT5B, KNOP1, KPNA2, KRT222, KTN1, LAMB1, LAMB2, LAMP2, LAMP5, LAMTOR2, LANCL1, LARGE1, LARP1B, LARP4B, LATS2, LDHA, LDLRAP1, LEAP2, LEF1, LFNG, LGALS8, LIFR, LIMA1, LIMD1, LLGL1, LMBR1, LMNA, LMO2, LMO4, LNPK, LPAR1, LPP, LRP10, LRP4, LRPAP1, LRRC32, LRRC4, LRRC58, LRRC75A, LRRC8B, LRRFIP1, LSM4, LSM7, LUC7L3, LYRM9, LZTS2, MACF1, MAD2L1BP, MAEL, MAFF, MAGED2, MAGI1, MAL2, MALSU1, MAML2, MANEAL, MAP1B, MAP2K1, MAP2K4, MAP2K5, MAP3K20, MAP4, MAP4K4, MAP6, MAP7D2, MAPDA, MAPK10, MAPK11, MAPK9, MAPKAPK3, MAPKBP1, MAPRE3, MCC, MCM4, MCTS1, MDH1, MDM4, ME3, MECOM, MECR, MED13L, MED14, MED8, MEF2C, MEGF10, MEIOC, MFF, MFHAS1, MGST1, MIB1, MICAL2, MICAL3, MICALL2, MIF, MINDY1, MITF, MKKS, MKNK1, MKNK2, MLLT11, MLX, MMAB, MMADHC, MNT, MOBP, MOCS2, MORF4L2, MPHOSPH8, MPND, MPP1, MPV17, MRGPRF, MROH6, MRPL15, MRPL17, MRPL30, MRPL37, MRPL4, MRPL47, MRPL9, MRPS12, MRPS15, MRPS23, MRPS28, MRPS30, MRPS5, MRTFB, MRTO4, MSH2, MSI2, MSRB2, MSX1, MT-ATP6, MT-ND6, MT1F, MT1G, MT1H, MT1M, MT1X, MT2A, MTFR1L, MTHFR, MTPAP, MTSS1, MTUS1, MTX2, MUC1, MXI1, MYG1, MYO10, MZT2B, N4BP2L2, NACC2, NADK2, NAP1L5, NAPA, NAV1, NAV2, NCALD, NCAPH2, NCS1, NDE1, NDFIP2, NDRG3, NDRG4, NDUFA11, NDUFA7, NDUFAB1, NECAB1, NECAP1, NEDD1, NEK1, NEK7, NELL1, NELL2, NEUROD6, NFASC, NFAT5, NFATC2IP, NFIA, NFIC, NFKBIA, NFX1, NIF3L1, NIPBL, NIT2, NKAPD1, NKTR, NKX2-2, NLN, NME1, NME7, NMNAT2, NMRAL1, NOL3, NOMO3, NOTCH2, NPAS3, NPL, NPTX2, NQO2, NR2F2, NRIP3, NRN1, NRXN3, NSDHL, NSF, NSG2, NSUN6, NTPCR, NUCKS1, NUDCD3, NUDT18, NUDT2, NUDT7, NUMA1, NUMBL, NUP42, NVL, NXPE3, OCIAD1, ODF2, OLFM3, OLIG1, ORAI2, OSMR, OTUD7B, OXCT1, OXLD1, P4HTM, PAAF1, PACS2, PACSIN1, PAIP2B, PAK1, PALD1, PALLD, PAPSS2, PAQR6, PARD3, PARM1, PARP10, PARP11, PARP9, PBXIP1, PCBP2, PCDHGA4, PCMT1, PCSK1, PCSK2, PCSK5, PCYOX1L, PDCD6, PDCL, PDGFA, PDHB, PDK4, PDLIM4, PDLIM5, PDS5A, PDZD2, PEBP1, PECAM1, PEX1, PFKFB3, PGF, PGK1, PGM2L1, PHB1, PHF14, PHF20L1, PHF6, PHYHD1, PIAS2, PIDD1, PIEZO2, PIK3C2A, PIK3CB, PLCXD3, PLD3, PLK2, PLOD2, PLPBP, PLSCR4, PLXNB1, PMP2, PMP22, PNISR, PNMA8A, PNMA8B, PODXL2, POGK, POLDIP2, POLH, POLR1B, POLR3C, PON2, POP4, POU3F2, POU3F3, PPA2, PPARA, PPARD, PPEF1, PPFIA1, PPFIBP1, PPIB, PPIG, PPIH, PPM1E, PPP1R11, PPP1R14C, PPP1R16B, PPP1R3D, PPP1R7, PPP2CA, PPP2R1B, PPP2R2C, PPP2R2D, PPP2R3C, PPP3CA, PPP6R2, PQBP1, PRDM16, PRDX2, PRDX6, PRELP, PREP, PREPL, PREX1, PREX2, PRKAG1, PRKCB, PRKD3, PRMT2, PRMT5, PRMT7, PRPF38B, PRR11, PRR3, PRRC2C, PSAT1, PSD2, PSENEN, PSMA1, PSMA3, PSMA5, PSMB2, PSMB3, PSMB4, PSMB7, PSMC4, PSMD12, PSMD4, PSMD8, PSMG1, PTAR1, PTCH1, PTEN, PTMA, PTN, PTPN2, PTPN3, PTPRC, PTPRF, PTPRN2, PTPRO, PTRH2, PXDC1, QKI, QNG1, QTGAL, RAB11A, RAB11FIP3, RAB13, RAB18, RAB1A, RAB20, RAB2A, RAB31, RAB3B, RAB3C, RABEP1, RABGGTB, RAD51C, RALBP1, RAN, RANBP10, RAP1GDS1, RAPH1, RASA1, RASAL2, RASEF, RASGRF1, RASSF4, RB1, RBBP4, RBFOX1, RBFOX2, RBM25, RBM33, RBM5, RBMS1, RBMS3, RBPMS, RECQL, REEP1, REEP3, RELL1, REPS2, RESF1, REST, RETREG1, REV3L, RFX4, RGS12, RGS4, RGS7, RHOBTB3, RHOJ, RHOQ, RHPN2, RIC3, RIIAD1, RIMBP2, RIN2, RIN3, RIOK3, RITA1, RMND1, RNF175, RNF181, RNPC3, RO60, ROBO2, ROMO1, RORA, RPA1, RPA3, RPH3A, RPL35A, RPP40, RPS6, RRAGA, RRAGB, RRBP1, RSF1, RTL8C, RTN1, RTN3, RTN4IP1, RUFY3, RUVBL1, RUVBL2, RWDD2A, RWDD2B, SAFB2, SALL3, SAMD4A, SAMHD1, SAMM50, SAP18, SASH1, SAT1, SAV1, SCAF11, SCAF4, SCAMP1, SCCPDH, SCD, SCFD1, SCIN, SCN2B, SCN3B, SCN8A, SCO1, SCRIB, SDC4, SDHB, SDR16C5, SEC22C, SEC62, SEL1L, SELENOI, SELENOP, SEMA3F, SEMA4C, SENP8, SEPHS1, SERPINB1, SERPINB6, SERPINF1, SERPINI1, SERTM1, SEZ6L2, SF1, SF3B5, SFSWAP, SGIP1, SGPP2, SHISA9, SIK3, SIRT3, SIVA1, SKI, SKIC8, SKIL, SLC11A2, SLC12A7, SLC14A1, SLC15A2, SLC17A7, SLC1A2, SLC1A3, SLC1A6, SLC22A3, SLC25A11, SLC25A12, SLC25A13, SLC25A14, SLC25A18, SLC25A23, SLC25A29, SLC25A4, SLC25A46, SLC26A6, SLC27A4, SLC2A1, SLC35B1, SLC35E1, SLC35G1, SLC38A2, SLC39A10, SLC39A12, SLC44A1, SLC4A11, SLC4A4, SLC52A3, SLC5A3, SLC60A1, SLC7A11, SLC7A2, SLC9A6, SLCO3A1, SLCO4A1, SLF2, SLIRP, SLIT2, SLIT3, SMAD1, SMAD5, SMAD6, SMARCA4, SMARCC1, SMC3, SMIM10, SMOX, SMURF2, SMYD3, SMYD5, SNAP25, SNAP29, SNAPC5, SNCA, SNRNP48, SNRPA1, SNRPC, SNU13, SNX10, SNX14, SNX31, SOCS3, SOCS7, SORBS1, SOS2, SOSTDC1, SOX2, SOX6, SOX9, SPAG9, SPATA7, SPATS2, SPEN, SPHKAP, SPIN3, SPIRE2, SPOCK3, SPP1, SPPL2A, SPPL3, SPTAN1, SQSTM1, SRD5A3, SREK1, SREK1IP1, SRGAP1, SRGN, SRP54, SRRM2, SRSF3, SST, SSU72, SSX2IP, ST6GALNAC5, ST8SIA5, STAG2, STAMBPL1, STAR, STAT4, STK11, STK17B, STK35, STMN1, STMN2, STON2, SUB1, SULT4A1, SUMO1, SURF2, SUSD4, SV2B, SVOP, SYAP1, SYCE1, SYMPK, SYN2, SYNE1, SYPL1, SYT1, SYT13, SYTL4, TAF15, TAF3, TAFA1, TARBP1, TASOR, TBC1D16, TBC1D19, TBC1D30, TBC1D7, TBC1D9, TBL1X, TBL1XR1, TBL3, TBX3, TCAP, TCF3, TCF4, TCF7L2, TCFL5, TCIRG1, TCP11L1, TEAD1, TEAD2, TEP1, TEX10, TFAP2C, TFEB, TFPT, TGFBR3, THEM6, THNSL1, THRA, THUMPD3, THYN1, TIMM17A, TIMM50, TJAP1, TJP1, TJP2, TLE4, TM2D2, TM7SF2, TM9SF2, TMED10, TMEFF2, TMEM106A, TMEM106C, TMEM121B, TMEM123, TMEM165, TMEM178B, TMEM230, TMEM59L, TMEM97, TMT1A, TMX4, TNFRSF10B, TNFRSF1A, TNPO1, TNPO2, TNS1, TNS3, TOB1, TOB2, TOMM20, TOMM22, TOMM5, TOP1, TP53INP1, TPM3, TRA2A, TRA2B, TRAK1, TRAPPC12, TRAPPC2L, TRIL, TRIM14, TRIM38, TRIM8, TRIR, TRMT10C, TRO, TSC22D2, TSLIG3B, TSPAN3, TSR1, TTBK2, TTC9C, TTLL1, TTYH2, TUBA1B, TUBA1C, TUBA4A, TUBB, TUBB3, TUBB4B, TUSC3, TXN, TXNDC9, UACA, UBE2D2, UBE2D3, UBE2I, UBE2N, UBE2QL1, UBE2S, UBE2T, UBE2V2, UBE2W, UBE2Z, UBE3A, UBL7, UBLCP1, UBN2, UBXN2A, UCHL1, UCHL5, UNC13A, UNC5B, UQCC1, UQCRC1, UQCRC2, UQCRFS1, USP34, USP36, USP39, USP42, USP47, UTP4, VAMP1, VAPA, VASP, VCAN, VDAC1, VDAC3, VEZF1, VPS33B, VPS39, VPS53, VSNL1, VSTM2A, VTI1A, WARS1, WASHC3, WDR1, WDR46, WDR48, WDR7, WDR70, WIPF3, WNK1, WWC1, WWTR1, XAF1, XRCC2, XRN2, YAP1, YBX3, YES1, YJEFN3, YKT6, YLPM1, YPEL2, YTHDF2, YWHAB, YWHAH, YWHAZ, ZBBX, ZBED6, ZBTB20, ZBTB7A, ZC3H14, ZC3H7B, ZCCHC12, ZCCHC24, ZDHHC21, ZDHHC23, ZDHHC4, ZEB2, ZFAND6, ZFHX3, ZFP36L1, ZFP36L2, ZFP91, ZFPM2, ZFR, ZIC1, ZIC2, ZMYM5, ZNF160, ZNF207, ZNF222, ZNF254, ZNF317, ZNF415, ZNF416, ZNF423, ZNF488, ZNF518B, ZNF554, ZNF566, ZNF57, ZNF584, ZNF596, ZNF609, ZNF652, ZNF678, ZNF721, ZNF780A, ZNF785, ZNRD2, ZNRF3, ZWINT

Column: pone.0304410.s001.xlsx-DEG_of_GSE122063-Gene_Symbol
Genes (489): ABCC12, ABTB3, ACOT4, ACP7, ADAMTS1, ADCY2, ADCYAP1, AEBP1, AFF1, AIF1L, AKAIN1, AKAP5, ALKBH6, ALS2, ANGPT2, ANLN, ANXA8L1, AQP1, ARK2C, ARMC3, ARMCX5, ARPP21, ASB2, ATL1, ATOH7, ATP8A2, AZGP1, B9D1, BACE2, BCL2A1, BDNF, BEX1, BEX2, BEX5, BFSP1, BNIP5, BNIPL, BRINP2, BRWD1, BSCL2, BTF3L4, C1QB, C1QC, C20orf141, C2orf80, C3orf80, C4A, C4B, C5AR1, C6orf118, CACNG1, CACNG3, CADPS, CALB1, CALY, CAMK1G, CAMK4, CAMKK1, CAMKK2, CAMKV, CAP2, CAPS, CARD6, CARTPT, CBLN2, CBLN4, CCDC102A, CCDC136, CCKBR, CCL2, CCNA2, CCR5, CCT6B, CD163, CD200, CD44, CDC42, CDH13, CDH23, CDNF, CEP104, CEP41, CFAP119, CGREF1, CHAF1B, CHD5, CHGB, CHI3L1, CHN1, CHORDC1, CHPF, CHRDL2, CHRFAM7A, CHRM1, CHRM2, CHRM3, CHRM4, CHRNB2, CHST6, CIRBP, CITED1, CLBA1, CLEC2B, CLMN, CLSTN3, CNTNAP2, COL27A1, CRACDL, CREG2, CRH, CRYAB, CRYM, CTAG1A, CTHRC1, CTXN3, CYP4X1, DACH2, DAW1, DCLK1, DDAH1, DDIT4L, DGKB, DGKI, DHRS11, DLEC1, DLGAP2, DLX1, DLX5, DLX6, DMKN, DOC2A, DOP1A, DRGX, EFHB, EGFL6, EGR4, ELAVL4, EMP1, ENC1, ENPP5, ENTPD3, EPB41L4B, EPCIP, EPHB4, EVI2B, F13A1, FAM107B, FAM153A, FAM167B, FAR2, FAXC, FBXO16, FCER1A, FCGBP, FCGR2A, FCGR2C, FGF12, FGF9, FLT1, FNDC11, FOXJ1, FPGT-TNNI3K, FREM3, FRMPD2, FRMPD4, FSD2, GABRB2, GABRD, GABRE, GAD1, GAD2, GAP43, GAS7, GBP2, GDA, GDF15, GEM, GFAP, GLP2R, GLS2, GLT1D1, GNG2, GNG3, GOLGA8A, GOLT1A, GON4L, GPATCH2, GPLD1, GPR158, GPR88, GPRASP2, GPRIN2, GRIA4, GRM5, GRM7, GSG1, GUCA1B, GULP1, H2AC12, H2AC15, H2AC6, H2BC18, HAPLN1, HDC, HES5, HGSNAT, HIGD1B, HIPK2, HLA-DRB4, HLA-DRB5, HMGCLL1, HPRT1, HS6ST2, HS6ST3, HSPA1A, HSPA1B, HSPB1, HSPB3, HTR2A, HTR3B, HTR4, ICA1, IGF1, IGLL5, IKZF1, IL18R1, IL25, IL2RG, IL33R, IL3RA, INA, INHA, INSM1, ITGB2, ITPKB, KATNB1, KCNB2, KCNC2, KCNE4, KCNF1, KCNV1, KDM4D, KHDC3L, KIAA1549L, KIF1C, KIT, KRABD1, KRT83, LAIR1, LAMB1, LAT2, LEKR1, LILRB1, LILRB3, LINGO1, LPIN3, LRATD1, LRRC2, LRRC73, LRRD1, LRRTM4, LRTM2, LY96, LYRM9, LYVE1, MAEL, MAFF, MAGEL2, MAL2, MAP4, MAP7D2, MBOAT7, MBTPS2, MCHR2, MDH1, MED23, MEIS3, MERTK, MET, MIA, MID1IP1, MILR1, MLIP, MLLT11, MRPL10, MS4A14, MS4A6A, MSR1, MYBPH, MYL5, MYMK, MYO10, MYT1L, NACC2, NAP1L5, NAT16, NECAB1, NECAB2, NELL1, NGEF, NMNAT2, NOS2, NPM2, NPNT, NPPA, NPR3, NPTX2, NPTXR, NRIP3, NRSN1, NRSN2, NRXN3, NSG2, NUDT18, NUPR1, NWD2, NXPH1, OLA1, OLFM3, OLFM4, OSCP1, PARM1, PAX7, PCDH11Y, PCDH8, PCP4L1, PDE10A, PDE4DIP, PDLIM4, PEX6, PHF20L1, PHYHIP, PIEZO2, PIP5K1B, PIRT, PKP3, PLAAT5, PLCB1, PLD3, PNCK, PNMA5, PNMA6A, PNMA8B, PNOC, POMZP3, PPBP, PPEF1, PPM1J, PPME1, PPP1R14C, PPP1R2, PRDM2, PRKACB, PRMT8, PRPH2, PRR29, PRRT1, PRSS12, PRSS35, PTPN3, PTPRR, PTTG1IP, RAB3C, RASAL3, RBM3, RBM47, RBP4, REP15, RGS4, RGS7, RHBDF2, RHOJ, RIPOR3, RNF175, RPH3A, RRBP1, RUNX1, RUNX3, S100A4, SAP25, SCIN, SCPEP1, SDIM1, SDR16C5, SERPINA3, SERPINC1, SERPINF1, SERPINH1, SETD7, SFTPD, SH2D5, SHISA5, SHISA9, SHISAL1, SIDT1, SIGLEC14, SIRT5, SLAMF8, SLC10A4, SLC17A6, SLC1A7, SLC22A6, SLC22A9, SLC30A3, SLC4A11, SLC7A4, SLCO1A2, SMTN, SNX31, SOCS3, SPATA13, SPINK2, SPON2, SPP1, SPRYD7, SRD5A1, SRGN, SST, STAB1, STAT4, STEAP2, STEAP3, STMN1, STMN2, STX1A, STX1B, STXBP1, STYK1, SULT4A1, SVOP, SYCE1, SYNGR3, SYP, SYT16, SYT5, TAAR5, TAC3, TAFA1, TAGLN3, TARBP1, TASP1, TBL1X, TCL1B, TGFBI, THAP3, THNSL1, TLR2, TLR4, TLR5, TMC8, TMEM132D, TMEM191B, TNFRSF10B, TNFRSF10D, TNFRSF12A, TNFSF14, TNS1, TRIM36, TRIM37, TSPAN7, TTN, TUBA1C, UBE2N, UNC13A, UNC80, VASP, VGF, VIP, VSIG4, VSNL1, VSTM2A, WASF1, WDR54, WDR86, WIF1, WNK2, WNT10B, XK, YBX3, ZBBX, ZBED6, ZFP36L1, ZFP36L2, ZNF215, ZNF365, ZNF397, ZNF850, ZSCAN1, ZWILCH

Column: pone.0304410.s001.xlsx-intersected_DEGs-intersected_genes_between_GSE5281_and_GSE122063
Genes (135): ABCC12, ADCYAP1, AEBP1, AFF1, AIF1L, ANGPT2, ANLN, ATOH7, ATP8A2, B9D1, BACE2, BEX5, BFSP1, BRWD1, C2orf80, CACNG3, CADPS, CALB1, CALY, CAMK1G, CARD6, CARTPT, CCKBR, CD200, CD44, CDC42, CEP104, CHAF1B, CHGB, CHRM1, CHRM3, CHRNB2, CHST6, CIRBP, CITED1, CLBA1, COL27A1, CRH, CRYM, DCLK1, DDIT4L, EMP1, ENC1, EPB41L4B, FAM107B, FAR2, FGF12, FLT1, GABRD, GBP2, GFAP, GLS2, GNG3, GPATCH2, GPR158, HIPK2, HMGCLL1, HPRT1, HS6ST3, HSPB3, ICA1, IGF1, INA, ITPKB, KCNE4, KCNV1, KIF1C, LAMB1, MAEL, MAFF, MAL2, MAP4, MAP7D2, MDH1, MLLT11, MYO10, NACC2, NAP1L5, NECAB1, NELL1, NMNAT2, NPTX2, NRIP3, NRXN3, NSG2, NUDT18, OLFM3, PARM1, PDLIM4, PHF20L1, PIEZO2, PLD3, PNMA8B, PPEF1, PPP1R14C, PTPN3, RAB3C, RGS4, RGS7, RHOJ, RNF175, RPH3A, RRBP1, SCIN, SDR16C5, SERPINF1, SHISA9, SLC4A11, SNX31, SOCS3, SPP1, SRGN, SST, STAT4, STMN1, STMN2, SULT4A1, SVOP, SYCE1, TAFA1, TARBP1, TBL1X, THNSL1, TNFRSF10B, TNS1, TUBA1C, UBE2N, UNC13A, VASP, VSNL1, VSTM2A, ZBBX, ZBED6, ZFP36L1, ZFP36L2

Column: pone.0304410.s002.xlsx-AD_DM-Intersected_genes_related_to_Alzheimer_and_Diabetes
Genes (43): ADCYAP1, AEBP1, AFF1, ANGPT2, ATOH7, BACE2, CADPS, CALB1, CARTPT, CCKBR, CD200, CD44, CDC42, CHGB, CHRM1, CHRM3, CRH, FLT1, GFAP, GPR158, HPRT1, HSPB3, ICA1, IGF1, KIF1C, LAMB1, NAP1L5, NELL1, NPTX2, NRXN3, PTPN3, RGS4, RRBP1, SERPINF1, SLC4A11, SOCS3, SPP1, SST, STAT4, TNFRSF10B, TNS1, UNC13A, VASP

Column: pone.0304410.s002.xlsx-AD_HTN-Intersected_genes_related_to_Alzheimer_and_Hypertension
Genes (39): ADCYAP1, ANGPT2, ATOH7, CADPS, CALB1, CALY, CARTPT, CD44, CDC42, CHGB, CHRM1, CHRM3, CITED1, CRH, ENC1, FLT1, GFAP, GNG3, GPR158, HIPK2, HPRT1, HSPB3, IGF1, KCNE4, KCNV1, MAP4, NELL1, PIEZO2, RGS4, SERPINF1, SLC4A11, SOCS3, SPP1, SST, STAT4, STMN1, TNFRSF10B, TNS1, ZFP36L2

Column: pone.0304410.s002.xlsx-AD_NAFLD-Genecard
Genes (1667): A2M, AATF, ABCA1, ABCB11, ABCB4, ABCB7, ABCC2, ABCC3, ABCG1, ABHD5, ACACA, ACACB, ACADS, ACE, ACE2, ACER3, ACLY, ACOT12, ACOX1, ACSL3, ACSM2A, ACSM2B, ACTA2, ACTB, ACTR2, ACTR3, ADA2, ADAM15, ADAMTS9, ADAMTSL2, ADAR, ADH1A, ADH1B, ADH1C, ADH5, ADIPOQ, ADIPOR1, ADIPOR2, ADK, ADRB1, ADRB2, ADRB3, AEBP1, AFP, AGER, AGPAT1, AGPAT2, AGT, AGTR1, AGTRAP, AGXT2, AHNAK, AHR, AHSA1, AHSG, AIFM1, AIM2, AKNA, AKR1A1, AKR1B10, AKR1D1, AKT1, ALAD, ALB, ALCAM, ALDH2, ALDH9A1, ALDOB, ALMS1, ALOX12, ALPI, ALPK2, ALPL, ALPP, AMPH, ANAPC5, ANGPT2, ANGPTL2, ANGPTL3, ANGPTL8, ANKK1, ANXA11, ANXA2, ANXA9, AOC3, AP2A1, AP2A2, AP2B1, APC, APEX1, APLN, APLNR, APOA1, APOA2, APOA4, APOA5, APOB, APOC3, APOE, APOF, APP, APPL1, APPL2, AQP3, AQP7, AQP9, AR, AREG, ARHGAP8, ARHGEF19, ARL15, ARNT, ARPC1B, ARPC2, ARPC4, ARRB1, ARRDC3, ASS1, ATAD3A, ATF3, ATF4, ATF6, ATF6B, ATG3, ATG4C, ATG5, ATG7, ATM, ATP1A1, ATP2A2, ATP5F1A, ATP5F1B, ATP5F1E, ATP7B, ATXN2L, AUP1, AXL, AZGP1, B3GALT4, BAG5, BAMBI, BAX, BBC3, BBS5, BCAP31, BCAT1, BCL2, BDNF, BGLAP, BID, BIRC2, BIRC3, BIRC5, BLOC1S2, BLVRA, BMP2, BMP4, BMP6, BMP8B, BMPR1A, BNIP3, BPTF, BRCA1, BRCA2, BRD2, BSCL2, BTNL2, BUD13, C11orf65, C12orf43, C16orf95, C1QTNF1, C1QTNF3, C1QTNF9, C3, C4A, C4orf51, CA2, CACNA2D1, CAD, CALD1, CAMKK2, CAND1, CAND2, CANX, CAPSL, CAPZA2, CARD6, CASKIN2, CASP2, CASP3, CASP6, CASP7, CASP8, CASP9, CASR, CAT, CAV1, CCAR1, CCAR2, CCDC117, CCDC63, CCK, CCL11, CCL19, CCL2, CCL20, CCL3, CCL4, CCL5, CCN1, CCN2, CCN4, CCN6, CCNC, CCND1, CCR1, CCR2, CCR6, CCR9, CCRL2, CCT2, CCT3, CCT4, CCT5, CCT8, CD14, CD163, CD274, CD300A, CD36, CD38, CD4, CD44, CD55, CD59, CD5L, CD68, CD82, CDH26, CDH4, CDH5, CDH6, CDK1, CDK3, CDK4, CDK8, CDKAL1, CDKN1A, CDKN2A, CDKN3, CDR2L, CEACAM5, CEBPA, CEBPB, CEBPG, CEL, CELSR2, CENPM, CENPW, CEP192, CES1, CES2, CETP, CFD, CFH, CFI, CFL1, CFLAR, CFTR, CGAS, CHCHD2, CHEK2, CHI3L1, CHIT1, CHRM3, CHST2, CHST8, CHUK, CIDEA, CIDEB, CIDEC, CILP2, CIMIP2B, CISD2, CITED2, CKAP4, CLCN2, CLCNKA, CLCNKB, CLDN2, CLGN, CLRN1, CLTC, CLU, CMIP, CMKLR1, CNR1, CNR2, CNTNAP2, COA8, COBLL1, COL13A1, COL1A1, COL21A1, COL3A1, COLGALT1, COMMD1, COP1, COPA, COQ5, CP, CPB2, CPLANE2, CPN1, CPOX, CPS1, CPT1A, CPT2, CR1L, CRACR2A, CRAT, CREB1, CRELD2, CRH, CROCC, CRP, CRTC1, CSF1, CSNK2B, CTBP2, CTDNEP1, CTLA4, CTNNB1, CTPS1, CTRC, CTSB, CTSD, CTSS, CUL3, CWF19L1, CX3CL1, CXCL10, CXCL11, CXCL16, CXCL8, CXCL9, CXCR3, CXCR4, CXCR5, CXCR6, CYBA, CYBB, CYGB, CYLD, CYP17A1, CYP1A1, CYP1A2, CYP1B1, CYP2A6, CYP2B6, CYP2E1, CYP2J2, CYP3A4, CYP46A1, CYP4A11, CYP4F2, CYP4F3, CYP7A1, CYP8B1, DAP3, DARS1, DAXX, DBH, DCLK1, DDAH2, DDB1, DDIT3, DDX1, DDX17, DDX39B, DDX3X, DDX46, DDX5, DDX50, DDX60, DDX60L, DEFA1, DEPTOR, DGAT1, DGAT2, DGCR8, DHCR24, DHX15, DHX9, DICER1, DKK1, DLG5, DMGDH, DMRTA1, DNAJA1, DNAJB11, DNAJB12, DNAJC10, DNAJC11, DNAJC15, DNASE1, DNMBP, DNMT1, DNMT3A, DOCK7, DPH1, DPM1, DPP4, DRD1, DRD2, DRD3, DRD4, DROSHA, DSP, DUSP14, DUSP22, DUSP26, DXO, DYNC2I2, DYNLL1, DYSF, E2F1, E2F2, EBNA1BP2, ECH1, EDA, EDC4, EEA1, EEF1A1, EFNA1, EFNA3, EFNA4-EFNA3, EFTUD2, EGF, EGFL8, EGFR, EGR1, EHBP1L1, EIF2AK2, EIF2AK3, EIF2AK4, EIF2B4, EIF3B, EIF3E, EIF3F, EIF3L, EIF4A1, EIF4A2, EIF4A3, EIF4G1, EIF5, EIF6, ELANE, ELAVL1, ELK1, ELOVL6, ENHO, ENO1, ENPP1, ENPP2, EP300, EPAS1, EPHA2, EPHX1, EPHX2, EPRS1, ERCC2, ERLIN1, ERLIN2, ERN1, ERP29, ESM1, ESR1, ESRRG, EXO1, EXOC3L4, EYA1, EYA2, EZH2, F2, F3, FABP1, FABP12, FABP2, FABP3, FABP4, FADS2, FAF2, FAIM, FAM107B, FAM131C, FAM171A1, FAM174A, FAM3A, FAM3B, FAP, FARP1, FARSA, FAS, FASLG, FASN, FAT1, FBN1, FBXO30, FBXO42, FBXW7, FCN2, FCRL3, FDFT1, FETUB, FFAR4, FGA, FGB, FGF19, FGF21, FGF23, FGFR4, FGL1, FGL2, FKBPL, FLNA, FLT1, FMO3, FN1, FNDC3B, FNDC5, FOS, FOXA1, FOXO1, FPR2, FST, FSTL4, FTH1, FTL, FTO, FUNDC2, FUT2, G0S2, G6PC1, GABRA2, GAL, GALR1, GANAB, GARS1, GATAD2A, GBP2, GC, GCG, GCGR, GCK, GCKR, GCLC, GCN1, GDF11, GDF15, GDF2, GFER, GFPT1, GGA3, GGT1, GGT5, GH1, GHR, GHRL, GLO1, GLP1R, GLS, GLT8D2, GLUD1, GNAI2, GNMT, GOLM1, GON4L, GOT1, GOT2, GPAM, GPANK1, GPBAR1, GPC4, GPC6, GPI, GPLD1, GPN1, GPNMB, GPR180, GPR39, GPR55, GPSM3, GPT, GPT2, GPX1, GPX4, GRB2, GREM1, GRHL2, GRIA3, GRK2, GRM5, GRN, GSDMD, GSK3A, GSK3B, GSR, GSS, GSTK1, GSTM1, GSTP1, GSTT1, GTF2I, GTF3C2, H1-4, H2BC11, H2BC18, H4C1, H4C11, H4C12, H4C13, H4C14, H4C15, H4C16, H4C2, H4C3, H4C4, H4C5, H4C6, H4C8, H4C9, HADHA, HAMP, HBA1, HBB, HBS1L, HCAR2, HCFC1, HDAC1, HDAC8, HDAC9, HECA, HERC4, HFE, HGF, HHIP, HIC1, HIF1A, HIF1AN, HIF3A, HIGD1A, HJV, HK1, HKDC1, HLA-C, HLA-DMA, HLA-DMB, HLA-DOA, HLA-DOB, HLA-DPA1, HLA-DPB1, HLA-DQA1, HLA-DQA2, HLA-DQB1, HLA-DQB2, HLA-DRA, HLA-DRB1, HLA-DRB5, HLX, HMCES, HMGA1, HMGB1, HMGCR, HMGCS2, HMMR, HMOX1, HNF1A, HNF4A, HNMT, HNRNPA1, HNRNPA3, HNRNPC, HNRNPF, HNRNPH1, HNRNPK, HNRNPL, HNRNPM, HNRNPU, HNRNPUL1, HP, HS3ST1, HSCB, HSD11B1, HSD17B1, HSD17B11, HSD17B13, HSP90AA1, HSP90AB1, HSP90B1, HSPA1A, HSPA4, HSPA5, HSPA6, HSPA8, HSPA9, HSPB1, HSPB7, HSPD1, HSPH1, HTR2A, HUWE1, HYOU1, IAH1, IARS1, IBTK, ICAM1, ICOSLG, IDH1, IFIH1, IFNA1, IFNA2, IFNAR1, IFNG, IFNL3, IFNL4, IFT172, IGF1, IGF1R, IGF2BP1, IGF2BP2, IGFBP1, IGFBP2, IGFBP3, IGFBP5, IGFBP7, IL10, IL11, IL13, IL16, IL17A, IL17RA, IL18, IL18BP, IL19, IL1A, IL1B, IL1R1, IL1RAPL2, IL1RN, IL21, IL22RA1, IL23A, IL25, IL27, IL33, IL34, IL36A, IL36B, IL38, IL6, IL6R, IL6ST, ILF2, ILF3, IMMT, INHBA, INS, INS-IGF2, INSIG1, INSIG2, INSR, IP6K1, IRF1, IRF2BP2, IRF3, IRGM, IRS1, IRS2, IRX3, ITGA8, ITGB3BP, ITLN1, ITPR2, ITPR3, ITSN1, JAG1, JAZF1, JCAD, JUN, KANK4, KAT5, KCNMA1, KDM4B, KEAP1, KHDC4, KHDRBS3, KHK, KIF11, KIFC1, KL, KLB, KLF10, KLF3, KLF4, KLF6, KLHL8, KMT2C, KRT18, KRT19, KRT7, KRT8, KRTAP5-5, KRTCAP2, KRTCAP3, L3MBTL3, LAMP3, LAP3, LATS2, LBP, LCAT, LCN1, LCN2, LCP1, LDLR, LECT2, LEMD2, LEP, LEPR, LEPROT, LGALS3, LGALS3BP, LIPA, LIPC, LIPE, LITAF, LLGL2, LMBRD1, LMNA, LOC124901225, LOC124905027, LOX, LOXL1, LOXL2, LPA, LPCAT3, LPIN1, LPL, LRP5, LRP6, LRPPRC, LRRC75B, LRRC8A, LRRFIP2, LRRK2, LTBP3, LUM, LY6G5B, LYPLAL1, LZTS2, MACROD2, MACROH2A2, MAD2L1BP, MAOA, MAP2K4, MAP2K7, MAP3K11, MAP3K14, MAP3K4, MAP3K5, MAP3K7, MAP3K8, MAPK12, MAPK13, MAPK14, MAPK8, MAPK9, MARK3, MARS1, MAS1, MATR3, MAU2, MAVS, MBOAT7, MCM3, MCM5, MCM7, MDH2, MDM2, MEFV, MERTK, MET, MFAP2, MFGE8, MFN2, MGAM, MICA, MICAL3, MICB, MIF, MIF4GD, MKRN2, MLEC, MLH1, MLKL, MLXIPL, MMP1, MMP11, MMP13, MMP2, MMP7, MMP9, MNT, MOGAT2, MORF4L1, MPO, MRC1, MRPL43, MRPS7, MRTFA, MSH2, MSH5, MSH6, MSR1, MST1, MT-CYB, MT-ND3, MT-ND6, MTARC1, MTCL3, MTHFR, MTOR, MTTP, MTX1, MUC1, MUTYH, MXD3, MYB, MYBBP1A, MYC, MYD88, MYF5, MYH10, MYH14, MYH2, MYH9, MYL2, MYL6B, MYO15B, MYO18A, MYO1B, MYO1C, MYO1D, MYO6, NAA15, NADK2, NAMPT, NAT1, NAT2, NAT9, NBPF1, NCAN, NCOA3, NDRG2, NDUFA13, NDUFB3, NDUFS1, NECAP2, NEDD4L, NELFE, NEU1, NFE2, NFE2L1, NFE2L2, NFIC, NFKB1, NFKBIE, NFKBIL1, NGF, NLRC3, NLRC4, NLRP2, NLRP3, NMBR, NMT2, NNMT, NOD2, NOS1, NOS2, NOS3, NOTCH1, NOX4, NPC1L1, NPEPPS, NPPB, NPY, NQO1, NR0B2, NR1H2, NR1H3, NR1H4, NR1I2, NR1I3, NR5A2, NRG1, NRG3, NRG4, NRP1, NSMCE2, NT5C, NTS, NUCB2, NUCLEOLIN, NUDT21, NUDT4, NUP85, NUPR1, NYAP2, OGG1, OGT, OLFM2, OLFM4, OLR1, ONECUT2, OPRD1, OPRM1, OR10J5, ORM1, OSBPL3, OSM, OSMR, OTC, OTUB1, OVCA2, P2RX4, P2RX7, P4HB, PABIR1, PABPC1, PABPC4, PACSIN2, PALB2, PALLD, PARP1, PARVB, PBXIP1, PC, PCBP1, PCBP2, PCOLCE, PCSK5, PCSK7, PCSK9, PDGFA, PDGFC, PDGFRB, PDIA2, PDIA6, PDK4, PDXK, PEG10, PEMT, PEPD, PER2, PEX2, PEX26, PFKFB3, PGAM5, PHB1, PHF1, PHF2, PHGDH, PHLPP1, PHLPP2, PIK3R3, PIN1, PIP5K1B, PIWIL3, PKD2, PKLR, PKM, PKNOX1, PLA2G1B, PLA2G4A, PLAU, PLAUR, PLCB1, PLEKHO1, PLIN1, PLIN2, PLIN5, PLPPR4, PLTP, PMS2, PNLIPRP2, PNPLA2, PNPLA3, PNPLA7, POLR1C, POLR2D, POLR3A, POMC, POMP, PON1, POR, POSTN, PPARA, PPARD, PPARG, PPARGC1A, PPDPF, PPIB, PPIF, PPIG, PPM1K, PPP1CA, PPP2CA, PPP3CA, PPT2, PRDX1, PRDX5, PRKAA1, PRKAA2, PRKAB1, PRKAB2, PRKACG, PRKAG1, PRKCA, PRKCD, PRKCE, PRKCQ, PRKDC, PRL, PRMT3, PRMT7, PRPF3, PRPF8, PRR5-ARHGAP8, PRSS1, PRSS2, PSD3, PSG1, PSMB8, PSMB9, PSMC2, PSMD2, PSMD9, PSME2, PTBP1, PTEN, PTGS2, PTPN1, PTPN11, PTPRD, PTPRG, PTPRU, PTX3, PUF60, PWWP3A, PXDN, PYCARD, PZP, QARS1, RAB24, RAB32, RACK1, RAF1, RAMP3, RANGAP1, RARRES2, RARS1, RB1, RB1CC1, RBFOX1, RBIS, RBM14, RBP4, RCOR1, RD3L, RDH5, RELA, REPIN1, RETN, RFT1, RGL2, RGS4, RGS5, RHBDF2, RING1, RIPK1, RIPK3, RLN2, RND3, RNF114, RNF146, RNF214, RNF5, RNF6, ROCK1, RORA, RPL10, RPL10A, RPL12, RPL13, RPL17-C18orf32, RPL23A, RPL24, RPL27, RPL3, RPL30, RPL4, RPL5, RPL6, RPL7, RPL7A, RPL8, RPL9, RPLP0, RPLP2, RPN1, RPS10, RPS11, RPS15, RPS15A, RPS17, RPS18, RPS2, RPS23, RPS24, RPS27A, RPS3A, RPS4X, RPS4Y2, RPS6KA3, RPS6KB1, RPS8, RPS9, RPTOR, RRBP1, RREB1, RSPO3, RTCB, RTN4, RTRAF, RUBCNL, RUNX1, RUNX3, RUVBL1, RUVBL2, RWDD3, RXRA, S100A11, S100A9, SAMM50, SAP18, SAP30BP, SAPCD1, SAR1A, SAT1, SCAP, SCARB1, SCARB2, SCARF1, SCD, SCT, SCTR, SDC1, SDC4, SDCCAG8, SDF2L1, SEC14L3, SEC16A, SEC16B, SEL1L3, SELE, SELENOP, SELP, SEMA5A, SENP2, SENP3, SERPINA1, SERPINA12, SERPINA3, SERPINA4, SERPINA6, SERPINA7, SERPINB3, SERPINB4, SERPINC1, SERPINE1, SERPINF1, SERPINF2, SERPINH1, SESN2, SETD1B, SF3B1, SF3B3, SFRP4, SFRP5, SGIP1, SH2B1, SH3BP5, SH3RF2, SHBG, SHC1, SHH, SI, SIDT2, SIK1, SIK2, SIK3, SIRT1, SIRT2, SIRT3, SIRT4, SIRT5, SIRT6, SIRT7, SKIC2, SLAMF1, SLC10A1, SLC13A5, SLC17A5, SLC17A9, SLC18A1, SLC19A1, SLC1A3, SLC23A1, SLC23A2, SLC25A1, SLC25A10, SLC25A11, SLC25A12, SLC25A13, SLC25A22, SLC25A3, SLC25A47, SLC26A6, SLC27A1, SLC27A2, SLC27A4, SLC27A5, SLC2A1, SLC2A4, SLC2A8, SLC30A10, SLC30A9, SLC34A2, SLC38A8, SLC39A12, SLC39A14, SLC39A4, SLC39A8, SLC3A2, SLC40A1, SLC43A2, SLC44A1, SLC46A3, SLC4A4, SLC50A1, SLC6A3, SLC6A4, SLC6A9, SLC9A9, SMAD3, SMAD4, SMAD7, SMARCA4, SMG6, SMIM20, SMIM29, SMOC2, SMPD1, SMURF1, SNAI2, SNRNP200, SNRNP40, SNRPD2, SNTA1, SNX17, SNX8, SOAT2, SOCS2, SOCS7, SOD1, SOD2, SOD3, SORCS3, SOST, SP1, SPARC, SPATA21, SPATA31H1, SPDL1, SPECC1L, SPEN, SPHK1, SPINK1, SPINK5, SPP1, SPPL3, SPTAN1, SQSTM1, SREBF1, SREBF2, SRP68, SRR, SRRM1, SRRM2, SRSF1, SRSF4, SRSF6, SRSF7, ST8SIA1, STAG1, STAR, STAT1, STAT3, STAT5A, STEAP3, STEAP4, STING1, STK11, STK17B, STK24, STK25, STK3, STOX1, STUB1, STX17, SUB1, SUCNR1, SUGP1, SULT2A1, SVIL, SYN2, SYNGAP1, SYVN1, TACR2, TAF11, TAFA5, TAGLN, TAMM41, TAOK1, TAP1, TAP2, TARBP1, TARDBP, TATDN1, TAX1BP1, TBP, TCF4, TCF7L2, TCP1, TERT, TET1, TET2, TEX36, TF, TFAP2B, TFEB, TFF3, TFR2, TGFB1, TGFBR1, TGFBR2, TGM2, TH, THBD, THBS1, THBS2, THBS3, TIMP1, TIMP2, TIMP4, TIPE1, TIPE2, TJAP1, TKT, TLCD1, TLCD2, TLCD4, TLCD4-RWDD3, TLL1, TLR1, TLR2, TLR3, TLR4, TLR5, TLR6, TLR9, TM2D1, TM4SF5, TM6SF1, TM6SF2, TMBIM1, TMBIM6, TMC4, TMEM120A, TMEM63B, TMEM94, TMEM97, TMOD3, TMPO, TMPRSS6, TMSB4X, TMX1, TNC, TNF, TNFAIP2, TNFAIP3, TNFRSF11B, TNFRSF12A, TNFRSF19, TNFRSF1A, TNFRSF1B, TNFRSF4, TNFSF10, TNFSF11, TNIP3, TP53, TP53BP1, TP53BP2, TPM1, TPM2, TPM3, TPM4, TPT1, TRAF1, TRAF3, TRAF6, TRAP1, TRAPPC9, TRB, TREM2, TRIB1, TRIB3, TRIM21, TRIM28, TRIM31, TRIM33, TRIM47, TRIM59, TRIM65, TRIM67, TRIM8, TRPC4AP, TRPV6, TSC1, TSC22D4, TSEN2, TSHB, TSKU, TSLP, TSPO, TTC28, TTF2, TTR, TUBA1C, TUBA8, TWIST2, TXN, TXNDC5, TXNIP, TXNL1, TXNRD1, TXNRD2, TYSND1, TYW2, UBAP2L, UBD, UBE2D1, UBE2D2, UBE2D3, UBE3A, UBQLN4, UBR2, UBXN1, UCP1, UCP2, UCP3, UFM1, UGDH, UGT1A1, UGT1A10, UGT1A3, UGT1A4, UGT1A5, UGT1A6, UGT1A7, UGT1A8, UGT1A9, ULK1, UNK, USF1, USP1, USP10, USP11, USP14, USP4, USP5, USP7, USP9X, UTRN, VARS1, VCAM1, VCP, VDR, VEGFA, VEGFB, VGLL4, VIL1, VIM, VMP1, VPS37D, VPS52, VSIG4, VTN, VWF, WASHC5, WBP2, WDR1, WDR46, WDR81, WHR1, WNT3A, WNT5A, WTAP, WWTR1, XBP1, XDH, XK, XPO4, XPO5, XRCC3, XRCC5, XRCC6, YAP1, YARS1, YBX1, YBX3, YIPF1, YIPF6, YTHDC2, YWHAB, YWHAE, YWHAG, YWHAQ, YWHAZ, YY1, ZBTB17, ZBTB7A, ZC3H12A, ZFP36, ZHX2, ZMIZ1, ZNF101, ZNF267, ZNF300, ZNF318, ZNF512, ZNF513, ZNF638, ZNF827, ZP4, ZPR1

Column: pone.0304410.s002.xlsx-AD_NAFLD-Intersected_genes_related_to_Alzheimer_and_non-alcoholic_fatty_liver_disease
Genes (9): AEBP1, ANGPT2, CARD6, CD44, FLT1, GBP2, IGF1, SERPINF1, SPP1
